Paper: PMC8849228
Source: Rummagene, which extracts columns of genes from supplementary tables. Genes are given as human symbols even where the study used another organism, and not in the table's order.

Column: Table_9.XLSX-94genes_C5_Modules_Kmeans_Annot-fit_cluster
Caption: al., 2021. A number of 94 genes were identified based on their predicted functions (**Supplementary Table 9**)  Click here for additional data file
Genes (7): KRT1, KRT10, KRT14, KRT15, KRT3, KRT4, KRT5

Column: Table_9.XLSX-94genes_C6_Modules_Kmeans_Annot-fit_cluster
Caption: al., 2021. A number of 94 genes were identified based on their predicted functions (**Supplementary Table 9**)  Click here for additional data file
Genes (7): KRT1, KRT14, KRT15, KRT3, KRT4, KRT5, KRT7
